Paper: PMC11578954
Gene lists read by software from the paper's tables and supplementary files (Rummagene). Names were converted to human gene symbols, whatever the organism studied; row order is not kept.

Column: fonc-14-1406759.nxml-Table_1-Name
Genes (25): ADCY7, MCM3, CCR2, TAC1, PLEK, KNG1, DNAH8, CD79A, IL6, CXCR6, HDAC9, AURKB, CDKN1A, CHEK1, TOP2A, CNR1, ITGAX, CXCR5, CD19, SYK, MAPK11, FASLG, IL7R, BAX, MDM2
